Source: Rummagene, which extracts columns of genes from supplementary tables. Genes are given as human symbols even where the study used another organism, and not in the table's order.

Genes (57): ANXA3, AQP6, ARHGEF16, ATP13A4, CCDC137, CLIC3, CXXC4, DTYMK, ERI2, EVPL, FAM3B, GGT1, GGTLC1, GLCE, GRAMD2A, GRB7, HOPX, HOXC6, HOXC8, IFI6, KCNJ15, LAD1, LRRCC1, LURAP1, MMP7, MROH6, NAXE, NEURL2, NKX2-1, NUDT17, PGGHG, PIGM, PKHD1, PON1, POU2F3, PRSS8, PTRHD1, RAB17, RBBP8NL, SEZ6L2, SFT2D1, SH3BP5L, SHH, SLC25A23, SNX30, SPR, SULT1C2, TIGD1, TMEM217, TMEM54, TNC, TXNRD3, UBD, WBP2NL, ZMYM4, ZNF561, ZNF623
Column: Supplementary_Data2.pdf-118-PUS10

Genes (58): ABAT, AMPD1, APPBP2, ASF1B, ASH1L, ATP13A5, BAHCC1, BLTP1, BLTP3A, BMF, BNIPL, C4BPA, CASD1, CDC73, DBF4B, DCAF12, DPY19L1, ELOVL1, ETV1, FAM174B, FBXO45, HINFP, LTK, MIS18BP1, NHSL1, NSL1, OPHN1, OR1J2, OTULINL, PCTP, PIK3CA, PIP5K1A, PODXL2, POP5, PRG4, PRKAG1, PRSS16, PTPN13, RBMS2, S100A14, SCEL, SCNN1B, SHROOM3, STEAP3, STMN2, TESK2, TMEM63C, TNK1, TNNT1, TP53, UTP11, VPS72, ZBED8, ZBTB33, ZNF213, ZNF500, ZNF526, ZSCAN26
Column: Supplementary_Data2.pdf-119-CLASP1

Genes (58): A1BG, ANO10, AQP4, BBS9, BSCL2, CCDC43, CECR2, CHD8, CHMP4A, CLCN5, CPA6, CYP4X1, DIAPH3, EPS8L2, ERV3-1, ERVMER34-1, FAM184B, FBXL6, FBXO4, FCGRT, FERMT1, FOLR1, FZD5, GRHL2, HAUS6, HIRIP3, IDNK, KCNS3, LARP7, MACROD2, MTX3, MYO1B, NCAPD3, NDNF, NT5E, NUP35, RAB26, S100P, SELENBP1, SF3A3, SLBP, SLC25A32, STAG2, STXBP1, SURF2, TEP1, TIMM22, TMC7, TMEM25, TRMT6, USO1, VIPR1, WARS1, WDSUB1, ZBTB24, ZBTB41, ZNF311, ZNF441
Column: Supplementary_Data2.pdf-120-POGZ

Genes (57): AP3S2, ARRB1, ATG4D, ATP1B1, ATP6V1G2, CCDC9B, CEP104, CMBL, CST1, CTHRC1, CTSO, DDB2, DENND6A, EFNA1, EPB41, FMN1, HDAC11, HLCS, IRX1, JKAMP, KIAA0408, LMBRD2, MED13, NDE1, NIT1, NOL7, OPN3, OXR1, PDIK1L, PDPK1, PLEK2, POFUT3, POLE3, QTRT2, R3HDM1, RFX5, RGN, RHBG, RNFT1, ROPN1L, S100A1, SCRN3, SGO2, SLC33A2, SLC39A11, SLC9A1, SMC1B, SRD5A1, TMEM185A, TMEM9, TOR1A, TRIM32, UBE3B, XRCC3, ZCCHC17, ZNF33B, ZSWIM3
Column: Supplementary_Data2.pdf-121-PMM2

Genes (57): ALPL, AQP5, BBC3, CMPK2, CNST, COQ3, CTNNBIP1, CXCL9, DHX58, DNAJC25, DROSHA, EPHX3, ERI3, FAAH, FARS2, FBXW11, FIBP, FMNL2, GK, HUS1, ITGB8, KRT80, LRRC75B, MAPK8IP3, MAPK9, MBNL3, METTL22, MNMIP1, NAA50, NCEH1, NFS1, NRSN2, NUDT16, PEX19, PEX7, PLCH1, POLDIP2, PRPF3, RAB19, RASSF7, RDH13, RMND5B, SAMD12, SDC2, SMC3, SNTA1, STX3, TANC2, TATDN3, TMEM106B, TMEM98, TPRKB, TRIT1, USB1, VKORC1, ZNF7, ZSWIM4
Column: Supplementary_Data2.pdf-122-TPRG1L

Genes (60): ADAP2, ALDH6A1, ANKRD65, APIP, BPIFB1, BUD13, C1GALT1C1, CAMSAP2, CENPA, CHMP5, CRYM, DAPK3, DNAJC22, ENOPH1, FASTKD1, FOXQ1, GID8, GLOD5, HECW2, HSD17B8, IFIT3, ITPR2, LONRF2, LSR, METTL2A, MINPP1, MKRN1, MZB1, NMB, NSUN4, NUDT16L1, NUF2, PLOD1, PLPP2, POLL, PPFIA3, PTGES, PUSL1, QPCT, RAB27A, RHOBTB1, RSPRY1, SCMH1, SCRN1, SEC22C, SH3RF1, SHROOM4, SLC9A5, SPINT1, SRPK1, ST3GAL3, TBC1D16, TGDS, THUMPD1, TIMCC, TPD52L1, TSPAN31, ZC3HC1, ZNF282, ZSCAN29
Column: Supplementary_Data2.pdf-123-ZNF688

Genes (60): ACVR2B, ADM5, ANKRD13B, ANKRD49, ARHGEF28, ARRDC1, CA11, CBX8, CCDC149, CCL21, CCL28, CERS2, CHUK, CNKSR3, CP, DIS3L, DPAGT1, DUSP16, ELAC1, ENY2, FAM229A, FBXL3, FCHO1, FOXP4, FSCN2, GALM, GARRE1, GCC2, H2AC8, HDDC2, IGSF9, LPCAT1, NAT10, OR5P3, OSBPL10, PAM, PNPO, RCC1L, RTP4, RYK, SEPTIN10, SHLD1, SLC5A2, SLC9C2, STAMBP, TARS2, TBC1D2, TCEA3, THSD7B, TMEM238, TMEM69, UBN1, USP49, VAMP3, WDR48, XAF1, ZNF175, ZNF517, ZNF653, ZNF714
Column: Supplementary_Data2.pdf-124-EPHB4

Genes (60): ACTR3C, APC, ASRGL1, BCAS3, BLTP2, CA14, CCDC186, CDH24, CLINT1, COPB1, DHX15, DSG2, DYNC2I2, ERCC8, FEZ2, GORASP2, HBP1, HLA-DRA, HLA-G, HYKK, ITGA2, KCTD19, LTB4R, MICAL2, MIEF2, MMS19, MUC21, NPEPL1, OGFOD1, PCDH12, PDSS2, PICK1, PIGQ, PIK3R3, POP4, PRB4, PTPMT1, ROGDI, SEC11A, SH2D3A, SLC41A3, SLC46A3, SLC68A1, SNED1, SPIDR, STX7, TACO1, TAPBP, TAS2R14, TATDN1, TBL2, TMEM120A, TMEM91, TSEN54, TTC6, TTC8, ULK2, XKRX, YTHDF2, ZNF224
Column: Supplementary_Data2.pdf-125-LAGE3

Genes (60): ANKIB1, BAIAP2L2, CAMLG, CAPN7, CAPS, CCDC187, CTC1, CUL9, CWF19L2, DYM, ECHS1, EFCAB14, EIF2AK2, EIPR1, FBXL20, FHDC1, FHL3, FMR1, FOXD2, GALK2, GLTP, GSTCD, IBTK, IMPDH2, ITPA, KAT7, KBTBD12, KCTD14, KIF15, KNOP1, MACROD1, MAPKAPK5, MCCC1, MCU, MFN2, MGST2, MID2, MSH2, MSH6, NIFK, NPAS1, NR3C1, NUSAP1, OFD1, ORM2, PARP10, PRKCA, RASAL2, SLC25A15, SMIM1, TBC1D10B, TMED3, TMEM265, TRAPPC13, UVSSA, VCPKMT, ZBED5, ZBTB20, ZFP69, ZNF17
Column: Supplementary_Data2.pdf-126-BRINP1

Genes (57): AADAT, ABHD11, APBA3, ATRX, BATF, BCL7A, BCOR, CCDC107, CERT1, CFAP97, CPSF3, CRACR2B, CRCP, CYTH3, DCLRE1C, DDX60L, DIP2C, DLG3, DUSP23, ENPP4, ERFL, EXOSC2, EXOSC5, FAM174C, FAM76B, FAM8A1, FBXO38, FITM2, FYRD1, HPS6, HUWE1, KHDC4, MFAP3, NCBP2, NT5C3B, PAK1, PAK4, PAQR5, PLEKHG3, PLXNA2, POLA2, POLR3A, PRDM5, PRXL2B, R3HCC1L, RAB11FIP5, RARS1, REPIN1, SNX14, TCF19, TIPRL, UQCC2, UROD, ZMYM3, ZNF710, ZNF79, ZSCAN16
Column: Supplementary_Data2.pdf-127-APEX2

Genes (59): ADAM15, ADD3, AEBP2, AGRN, APMAP, ARB2A, ASS1, ATG4A, BTG3, BTN2A2, CAMKK1, CASP8AP2, CCDC183, CDKN2B, CENPC, CERS4, CLDN23, COX7A2L, CXCL11, DDX19B, DHDH, EFNB1, ERN2, FAIM, FAM193A, FXYD3, GFRA3, GPR174, HACD3, HSF2, KCTD18, LBX2, LMLN, MAN2B1, MTMR4, MX2, MYO1E, NDUFV3, NECTIN4, NR3C2, NUDT12, PAM16, PCNA, PFKFB2, PMM1, RALGAPB, ROBO1, SLC25A13, SRBD1, STX17, TEN1, TMEM64, TMPO, TOMM6, VARS1, ZBTB44, ZNF205, ZNF283, ZNF620
Column: Supplementary_Data2.pdf-128-VPS54

Genes (58): AP5M1, CAMKMT, CCDC102A, CCNE1, CDK20, CLCN4, CPAP, CPNE3, FAM217B, FBXL5, GOSR1, GZF1, HCFC1, HOXD8, HYDIN, JMJD8, KANSL1, KMT5B, KNSTRN, KRIT1, KRT8, LMTK3, LRRC58, LYSMD2, MC1R, MCM7, MCPH1, METTL13, MIEN1, MRE11, MTIF2, MYLK3, NCSTN, NFIX, NIPA1, NSD2, OR2AE1, PALS1, PAOX, PGD, PSMB5, RAB43, RFT1, RNF133, RSPH3, RUFY2, SLFN13, SOX4, SSNA1, TAF6, THBS2, THY1, TPK1, TPR, TXNDC11, ZNF512, ZNF768, ZNF852
Column: Supplementary_Data2.pdf-129-PEX10

Genes (47): ABCA12, ACKR2, AGGF1, ANKRD36C, ANXA1, ARGLU1, B2M, B3GNT6, CEACAM5, CYP3A5, DCDC2, DRC1, EREG, ERN2, GEMIN5, GOLM1, HSPA5, HSPB1, IDO1, IFI6, IL20RB, ITPKA, KRT80, LAMB3, LNPK, LTK, MUC16, MUC4, PCP4L1, PHYHD1, PPOX, RNF213, S100A2, S100A6, S100P, SCGB1A1, SCGB3A1, SPTB, SYT12, THSD4, TMEM216, TNC, UBC, UBD, UBQLN3, VSIG1, WARS1
Column: Supplementary_Data2.pdf-130-FEM1C

Genes (57): ACHE, ADGRF1, AOC1, ARHGAP40, BATF, BPIFB1, BRINP1, CAPZA2, CCDC187, CD177, CD74, CFAP157, CFAP45, CP, CRIP1, CXCL11, CXCL13, CXCL8, CXCL9, EFNA5, FCHO1, H2AC6, H2AC8, H2BC5, HLA-DRB1, HLA-G, HYDIN, IFI27, ITGB8, JCHAIN, LCN2, LTB, MAPK15, MMP12, MZB1, NCOA7, PCSK9, PLTP, POU2AF1, PPP1R14C, PTGES, PTGES3, QPCT, RHOA, ROPN1L, S100A4, SACK1A, SCIN, SEM1, SMIM22, SPOCD1, TAPBP, TMPRSS11E, TOX3, TRIM36, VSTM2L, XKRX
Column: Supplementary_Data2.pdf-131-RAB27B

Genes (15): CAPN9, CD79A, COL17A1, DERL3, H1-3, KRT7, KRT8, LYPD5, NOM1, PRR29, QPRT, SNTN, TFPI2, VAV3, ZMYND10
Column: Supplementary_Data2.pdf-132-SPAG1

Genes (6): FGR, LPCAT1, MS4A6A, S100A6, STK17B, TAP2
Column: Supplementary_Data2.pdf-133-A_Case_1

Genes (56): ACE, ACP5, ADGRD1, APOC1, ATOH8, ATP8A1, CAVIN2, CCL18, CCNI, CDC50A, CDH5, CXCL16, CXCL2, CYP4B1, DLC1, ELAPOR1, FBLN5, GEM, GGTLC1, GK, HIPK2, HSD17B11, IGF2R, IL7R, LAMP3, LIMCH1, LIMS2, LRRC36, LRRK2, MFAP4, MGST3, MID1IP1, MYLIP, NT5E, PAPSS2, PER1, PIGA, PNRC1, PPP2R5A, PRSS12, RASD1, RNASE4, SELENOK, SELENOP, SFTPB, SGMS2, SLC40A1, SOX7, SPARCL1, SPCS1, SPOCK2, TBX2, TMSB4X, UBB, UBC, UBL5
Column: Supplementary_Data2.pdf-135-CPA3

Genes (60): ABCF2, ADAMTS8, AGER, ARHGAP5, ARMCX1, ATP6V1F, BEX4, C1QA, CA2, CACNA2D3, CAV2, CDKL2, CLEC14A, CRYAB, CYSTM1, DAZAP2, DNAJA1, EIF2S3, F11, FABP4, FAM107A, GBP4, GJB1, HIGD1B, HLF, HOPX, IGSF6, JADE1, KIAA0040, LEPROTL1, MACROD2, MAMDC2, MAPK1IP1L, MED23, MYH10, MYL12B, NDNF, NEDD4L, NXT2, PPP3CC, PTPRB, RRAS, RTKN2, RXRG, S1PR2, SCGB3A2, SEC63, SHH, SLC46A2, SLC6A4, SOSTDC1, SUSD2, TCEAL9, TENT5A, TMEM167A, TPSB2, TSHZ1, TSPAN8, TTC39B, VIPR1
Column: Supplementary_Data2.pdf-136-FGG

Genes (59): ABHD14A, ADGRL2, ALDH6A1, ANP32B, BTG2, C4BPA, CD68, CHIT1, CLDN18, CTSO, CTSS, CUL4B, DACT2, DPP4, EIF4E, FOLR1, FURIN, GDI2, GHITM, IL6ST, IMPA2, ITGA6, KCNK3, LAMP2, LIPA, LMCD1, LRP1, MAGED1, MORF4L2, MSN, NEBL, NECTIN3, NFKBIA, NKX2-8, PARP14, PDE4D, PEBP4, PGAM1, PRF1, PTPRG, RAP1A, RAPH1, RNASEK, SDC2, SEC14L6, SERPING1, SFTPD, SLC30A9, SLC39A8, SLIT2, SMIM15, SNX25, STXBP6, TMEM43, TSPAN7, UBE2B, VEGFD, ZBTB38, ZBTB4
Column: Supplementary_Data2.pdf-137-GPR160

Genes (58): ACVRL1, ADD3, ADHFE1, AHCYL2, ARRB2, CD52, CITED2, CLEC3B, CLIC4, CLPP, DSTN, DYNLT1, EFCC1, EIF3H, ELN, EMC3, EMC6, EPB41L5, EPHX1, GAB1, GLCCI1, GRINA, HNRNPK, HPGD, KCNJ15, LCP1, LILRA2, LITAF, MAGED2, MBNL1, NEDD9, PCBD1, PDGFRL, PEX2, PLP2, PLPP3, PSMB6, PSMD7, PTPRS, RHOBTB2, RND1, RNF128, RNF5, SDHB, SEMA6A, SERPINA1, SGCE, SH3D19, SHROOM3, SNX2, SOD2, SRI, ST7, TBX4, TMEM164, TMEM176B, USP27X, WWC2
Column: Supplementary_Data2.pdf-138-SFTA2

Genes (58): ADD1, ADGRG6, AHNAK, ANK3, ANXA3, ATE1, CA4, CARMIL1, CHRDL1, CPEB2, CRTAC1, CRTAP, CYP27A1, CYP4V2, DOCK4, EFNB1, EIF1, GPC3, ITLN2, LAMTOR3, LAPTM4B, LIX1L, LTBP2, MAOA, MCEMP1, MEGF9, MYLK, NCKAP5, NELL1, ODC1, PCBP2, PGAM5, PIGT, PINK1, PMP22, PRICKLE1, RAMP3, RAPGEF5, RFTN1, RPN1, RRAD, SLC22A17, SPTBN1, SSR4, ST6GALNAC4, STEAP4, TEK, TIE1, TMEM59, TNS1, TSPAN13, UBE2D2, VWF, WASL, WNT4, XPO7, ZBTB10, ZBTB20
Column: Supplementary_Data2.pdf-139-KLF10

Genes (56): ACAA2, ACAT1, ACTB, ADGRE5, ADRB2, ARF4, B2M, BORCS7, BTF3, CCSER2, CD164, CLK1, CNTN1, COX7A2L, CSDE1, CTDSPL, DDX3X, DEGS1, FIBIN, FOXO4, FTL, GSTO1, HACD2, HEG1, HYAL2, ISCA1, KANK3, KDELR1, KIT, KLF11, LMBRD1, LRATD2, MMP28, NDUFA1, NEXMIF, OAT, OTULINL, PECAM1, PLCE1, POLR2A, RAB8A, RASL12, RO60, S1PR1, SNX3, ST13, SULT1A1, TCF21, TCN2, TGFB1, UBE2V1, UGT2B15, VKORC1, WFDC1, WWC1, YIPF6
Column: Supplementary_Data2.pdf-140-HEBP2

Genes (59): ACTR10, AHR, ANKS1B, AP2M1, ARHGAP24, ATF5, AURKA, BRI3, CAT, CBR1, CD24, COL4A3, CPVL, CTNNAL1, CXCL17, DELE1, DKK3, DOCK5, EMP3, ENG, ETS2, FAM184A, FAXDC2, FKBP1A, GIMAP6, GPIHBP1, HCAR2, HSD17B14, HSPA9, JCAD, LRRFIP1, MARCO, MPRIP, MSLN, MYL12A, MYO1C, NDUFAF3, PDGFB, PEG10, POLR2C, POMGNT2, PPP1R11, RAB4A, RASSF5, RBMS1, SCARB2, SEC11C, SPRY1, TGFBR2, TIMP2, TNS2, TOX, TSTD1, UBL3, USP53, WIF1, YPEL5, ZEB2, ZNF322
Column: Supplementary_Data2.pdf-141-EMP2

Genes (57): AAMDC, ALDH2, ALDH3A2, ALDH9A1, ANKFY1, APOH, ATP2B4, BLOC1S1, CALCOCO2, CARD16, CDK13, CNIH1, COMMD8, COX7B, CRK, CTSF, DAPK2, DEPP1, DNAJC19, DUSP1, DUSP16, EPB41L2, FAM241A, FEM1B, GJA1, GLIPR2, GSAP, H4C3, HECW2, HGSNAT, HSD17B4, IL33, LAMB1, MAST4, MAT2B, MECOM, NDRG1, NOP10, NR3C1, OSBPL8, PPP1CC, RBBP7, SERP1, SF3B6, SLIT3, SPRED2, SSR3, THBD, TM9SF1, TMEM147, TMEM204, TRAPPC1, TSR2, TXNIP, UXT, WWP1, ZNF460
Column: Supplementary_Data2.pdf-142-TACC1

Genes (60): AHI1, AP2S1, ATP6AP1, B4GALT1, C5, CAP1, CAPNS1, CCZ1, CFD, CHIA, CLDN5, CREG1, DUOX1, ECD, EFCAB14, EFS, EMC7, FBXO38, GGCX, GLRX3, GLTP, GSR, HDAC6, IDH3G, ITGA1, KAT2B, KIF12, L3MBTL4, LARP4B, LEPROT, LRRFIP2, MAF1, MGST1, MTRR, NAXE, NCOR2, NDUFB5, NENF, OPHN1, OST4, PALLD, PCDH12, PJA2, PRNP, RAB32, RRAGA, RUFY3, SLC35B1, SOCS2, ST6GALNAC5, STT3B, SUGT1, SYNPO, TBX15, TMED10, TMPRSS2, TOX3, TSC22D1, YTHDF3, ZNF32
Column: Supplementary_Data2.pdf-143-MAGT1

Genes (57): AGR2, ALKBH5, ARAF, ATP6V0E1, BCAP31, BEX2, BTBD2, CCDC92, CLIC3, COL6A1, COX6C, COX7C, CYFIP1, CYTIP, DOK4, DRAM1, DST, DYNC1LI1, EBF4, ECHDC1, EIF2A, ETS1, FILIP1L, GAMT, GLB1, GRN, HLA-DMB, KARS1, MAGEH1, MOCS2, MUC3A, NAA50, NEK7, NOL7, NSL1, PAIP2, PAQR5, PEX7, PKIG, PYURF, RABAC1, RAD21, SCN9A, SEC11A, SLC1A5, SLPI, SNX6, STAG2, STX7, TGM2, TMEM219, TMEM37, TPD52L1, TRPV2, TTC19, TUBB2A, WDR33
Column: Supplementary_Data2.pdf-144-PROS1

Genes (60): ACBD3, ACSL4, CBX3, CHD2, CLCN5, CLIC5, CPQ, CTSL, DNAJB9, EEF1G, EIF1B, ELOVL5, ENTREP1, FAM120C, FOLR2, FXYD5, GRK5, HINT1, KLF4, LRP4, MAPRE2, MCCC1, MGP, MPC1, NCOA4, NDUFC1, NFX1, ORAI1, P4HA2, PARP12, PDE4DIP, PELI1, PHB2, PHKB, PHLDB2, PLD3, PMM1, PON3, PRX, PYGL, RAB2A, RALB, RNASE1, RRAGD, SCO2, SDR16C5, SLC25A11, SLC25A36, SLC38A1, TAB2, TFCP2L1, THRB, TIMP1, TM9SF3, TMEM87A, TPPP3, TPST2, WDR48, YY1AP1, ZNF292
Column: Supplementary_Data2.pdf-145-GLS

Genes (59): ADCY7, AKAP12, ANGPT1, ANKRD44, ARHGAP26, ATF3, ATF6, ATP5MJ, BCORL1, BPNT2, CD3G, CD47, CD55, CERS2, CMTM8, COQ10B, CST3, DDOST, DLG3, DUOXA1, EIF3L, ELP5, EMD, ERLEC1, ERP44, FAM114A1, GOT2, GPAT4, GPER1, HLA-DQA1, HSP90B1, IRX2, KDM3A, NREP, PCSK1N, PHF10, PIGQ, PNP, PRELP, PTPRC, SCIN, SCNN1D, SCUBE1, SELENBP1, SEZ6L2, SLC10A3, SMIM20, SPAG7, SPOP, SVEP1, TMEM170A, TNFRSF1A, TOR1AIP1, TSPO, UBQLN2, URI1, USP9X, WDFY3, ZSCAN31
Column: Supplementary_Data2.pdf-146-RBM10

Genes (60): ABLIM1, ADRA1A, ANAPC16, ANO5, ANXA5, AP1S2, APOL3, ARL8A, ATRAID, BIRC6, BLVRB, C1QB, CCND3, CDK9, CHDH, CNOT6L, CTDNEP1, CTSA, CTSG, DIAPH1, DPT, DUOX2, ERP27, FGFR2, GUCD1, HACD1, ILK, JAM2, KIAA0408, LAMTOR2, LIFR, MAP3K3, MS4A2, MYRF, NIBAN1, ORMDL2, PAICS, PERP, PHACTR2, PLA2G4F, PSMA2, PSMD3, PXDC1, RAB34, RBPMS, RCN1, REPS2, STK17B, SYNE1, TBX3, TMBIM4, TMEM181, TNFAIP3, TNXB, UFC1, USO1, VAMP7, VAPA, WIPF1, ZNF704
Column: Supplementary_Data2.pdf-147-PPP1R14A

Genes (59): ABHD17C, ACP1, AMD1, ARHGEF6, ATP1A1, ATP6AP2, BLVRA, CLIC2, CMTM6, CRYZ, DLX4, DTX3L, EIF3E, F8A1, FBXO7, FGFR1, FHL5, FLI1, FN3K, GNA11, GOLGA7, GPRASP2, GYPC, HCFC1R1, HMGN3, HSDL2, IFITM1, IFNGR1, IST1, ITM2A, KANK2, MALT1, MICU3, MT1F, NECTIN2, NHP2, NSMCE3, PAPSS1, PEBP1, PITX2, PLA2G4C, PLIN5, PRCP, PRDX6, RNF115, SATB2, SF3B5, SGCB, SLC2A12, SLC38A2, SMIM14, SNAPIN, SOD3, SYNPO2, SYPL1, TJP1, TNFSF12, VAMP3, ZMIZ1
Column: Supplementary_Data2.pdf-148-RTL8A

Genes (59): ABI3BP, ADAT1, ADH5, AMACR, ARHGEF15, ATP5F1A, BAALC, BCLAF1, BTF3L4, CCAR2, CDK19, CFLAR, CHCHD7, CREB1, CYSLTR1, DCTN3, DIPK1B, ERG, EZR, FRG1, GIMAP4, GM2A, GNG11, H4C5, HEXB, HMGB1, HNRNPC, IQCN, ITGB1BP1, KTN1, MAEA, MBD6, MED16, MMGT1, NAPSA, NR1H2, OTUD1, PDE3B, PDK4, PHKA1, PPIL4, PPP1R15A, PRPF8, RAMACL, RPRD2, SAV1, SGMS1, SLC15A2, SLC4A8, SNRK, SYF2, TLNRD1, TMEM184B, TMEM220, VAT1, VSIG10, WDR83OS, ZER1, ZNF888
Column: Supplementary_Data2.pdf-149-CPNE3

Genes (60): AARS1, ABR, AKR1C3, ARL2BP, ATP5MC2, ATP5MC3, ATP6V1H, BCKDHA, BMI1, CAMK2D, CCDC50, CCNC, CD4, CD9, CEP170, CRIPT, CUL3, CYB5A, DPH3, DUSP7, ERG28, FBH1, FOXF1, FOXO3, FYN, GPD1L, HAT1, HIF3A, HSPD1, IFI27L2, IL33R, ING2, IVNS1ABP, LRRN4, MED29, NEU1, OXA1L, PFDN5, PPP1CB, PRKDC, PSME1, RAB11B, RDH10, RNF139, RNF170, RTN4RL2, SF3A3, SLC13A2, SLC29A1, STX11, TERF2IP, THBS1, TLE5, TMEM35B, UBA1, VPS41, VTI1B, WDR1, YTHDC1, ZYX
Column: Supplementary_Data2.pdf-150-TP53

Genes (59): AAMP, AGPAT1, ANG, APBB2, ASMTL, ATP2C1, ATP6V1C2, CHP1, CNN2, CXXC4, DOP1A, EGLN2, ERGIC1, ETV1, FBXO8, FSTL3, FTH1, GIMAP8, GNAQ, GPX4, HINT2, HINT3, HIPK1, IRF2, IRF3, JADE3, LST1, MAMLD1, MATR3, MSRB2, MTUS1, MYO1D, NIPBL, NUP133, OSBPL11, OSR1, PHC3, PRKCQ, RAB7A, SDR39U1, SECISBP2L, SF3B4, SHOC2, SLC35F6, SMIM19, SPRY4, SPTSSA, STXBP1, TC2N, TIMP3, TLE3, TMUB1, TSPAN6, USP15, VRK2, VSIR, WAPL, ZNF141, ZNF510
Column: Supplementary_Data2.pdf-151-DDHD2

Genes (60): ABCA3, ACTR3C, AEBP1, ARHGEF10, ARL6IP5, ARMCX2, CADM1, CCNH, CCT4, CDCA7L, CERS4, CLU, CREBL2, DBI, DCBLD2, DDX18, DDX60, DNASE2, DOCK10, EGFL7, EIF2S3B, EVA1A, FAAH2, GLT8D1, GSTM3, HDAC8, HMBOX1, ICAM2, IDS, KDELR2, KDM1A, KHDRBS3, LRRC31, MAGI3, MAP3K1, NOMO1, OCLN, OSBP, PBDC1, PGK1, PLEKHA6, PPDPF, PRTG, PTOV1, RAB11FIP1, RUFY1, SCAMP1, SGK1, SLC25A46, SLC35F3, SMYD3, SNAP25, SUCLG2, TAF12, THOC7, TMEM108, UBE2E1, UBXN7, VPS35, YWHAB
Column: Supplementary_Data2.pdf-152-PGRMC2

Genes (59): ABHD14B, ADIPOR1, AFF1, AP3B1, ARRDC3, BEX3, CASKIN2, CCN5, CGGBP1, CIAO1, CREB3L1, DPYSL2, DTNA, ECHDC3, FAM162A, FAM3B, FBXO2, FNIP2, FOXA2, GAA, GLUL, GNAI2, HOOK3, ITGA9, MAP4K5, MED13, MTX1, NAA38, NFKB1, NOL9, OARD1, PALMD, PCNX1, PDCD2, PFDN1, PHF3, PIK3CA, PKHD1, PLA2G6, PPA2, PRKCE, PRRC1, RAB13, REPS1, RGS2, RNF19B, SEC62, SEMA3G, SLC34A2, SMARCA1, SMARCA2, SORT1, SRCAP, STAT5B, TIMM17B, USP14, VCL, WDR44, WTIP
Column: Supplementary_Data2.pdf-153-IL13RA1

Genes (59): ABLIM3, AKT3, AS3MT, ATP8B2, BABAM1, BLOC1S6, CA10, CALM3, CASK, CCBE1, CCDC68, CHIC1, COMMD2, COPA, DHX9, DNAJC27, DUSP3, EDEM1, EPHX2, FCN1, GATA2, GNG12, HAX1, HMGCL, HYAL1, IMPA1, JDP2, KAT6A, KAT7, KCNK17, KIF13A, LACTB2, LAGE3, LAMP1, LRIG1, MAX, MCOLN1, MFHAS1, MYL9, NKTR, PBRM1, PCM1, PIGP, PREPL, PRRT1B, RARRES2, RETN, RNF11, SH3BGRL, SLC25A4, SPIRE1, TBC1D14, TLN1, TMED7, TMEM141, TOM1, TYW3, VCPKMT, ZDHHC2
Column: Supplementary_Data2.pdf-154-PRKAB1

Genes (60): ARFGEF3, BCAR1, CCR4, CDH11, CHPT1, ELOA, ERO1A, FAT4, FKBP5, GIMAP1, GLO1, GPNMB, GZMA, HADH, HLTF, HPS1, IL3RA, IMMP2L, IQSEC2, KIF13B, LRCH3, MALRD1, MAP2, METTL25B, MKLN1, MYO1B, NCMAP, NDRG4, PARL, PEPD, PIR, PITHD1, PLS1, POFUT3, PPM1D, PPT1, PRDX4, PTRHD1, RAB21, RABEPK, RTRAF, SEPTIN7, SORBS2, STARD9, TAGLN, TAX1BP3, TENT5C, TIMCC, TMEM176A, TMEM33, TMLHE, TXNL4A, USP38, VSIG4, WBP11, XIAP, ZC3H6, ZCRB1, ZDHHC1, ZRANB1
Column: Supplementary_Data2.pdf-155-AGFG2

Genes (60): AIF1L, ALCAM, ANKMY1, AREG, BCL2L2, BLTP1, BTG3, CCL13, CD207, CDIP1, CYYR1, DARS1, DECR1, DHCR24, DNTTIP2, ECSCR, FAM174B, FERMT2, HADHB, HDC, HEBP1, HMCN1, IGIP, IRX1, KRTCAP2, LSM14A, LYSET, MAPK10, MOAP1, MOSMO, MPC2, NBEAL1, NDUFA3, NOB1, PABPC4, PALM2AKAP2, PVR, R3HDM4, RALGAPA1, RBPJ, RDH11, RNF13, ROBO2, SLAIN1, SLC35A1, SLC39A6, SMIM10L1, SREK1IP1, SRGN, STAU2, STK10, TFE3, TMEM222, TRIM24, UBE2I, VEGFB, WBP2, ZNF462, ZNF652, ZNRF2
Column: Supplementary_Data2.pdf-156-CRKL

Genes (58): ARRDC2, ASB9, ASPA, BRAF, CD7, CHN1, CISH, CPED1, CRBN, CYP7B1, DENND2A, DPM3, ELAC2, ERLIN2, FBXW5, FDX1, H2AZ2, HAVCR1, HECA, HSP90AB1, IGFBP2, IMPDH2, ITGA5, LRRC3, LSM6, MLF2, NAP1L2, NBDY, NDUFA6, NR2F1, NXT1, OLFML2A, PBX1, PPARGC1A, PSEN1, PSMB3, RAPGEF2, RNPEPL1, ROBO1, RTL5, SDCBP, SEC24B, SELENON, SGK3, SLC25A13, SLC35F5, STT3A, SUMF1, SUN1, SURF1, TAPT1, TENT2, TM9SF2, TMEM243, UBE2G1, UGP2, VIM, VPS53
Column: Supplementary_Data2.pdf-157-RORC

Genes (60): ABO, ACHE, AGA, AIMP1, ALKBH7, ANXA6, ATP2B1, CACNB4, CNTROB, CYB5R1, DYNLT3, EGR2, ESAM, FAM117A, FBXL8, FCER1A, FLCN, GANC, GCH1, HLX, HSF2, IFI30, IL16, KLF16, KLHL5, KRTCAP3, LIMS1, LURAP1L, MACROH2A2, ME1, MMS19, MORC3, MPST, MRC2, NDUFAB1, NDUFB2, NF1, NOP9, NUP153, PDK2, PPTC7, QDPR, RNF125, RYBP, SENP5, SEPHS2, SH3BGRL2, SMYD5, SPAAR, SSR2, TCEAL8, TMEM129, TNFSF10, TRAPPC11, TRAPPC5, TXNDC11, VGLL3, ZMYND11, ZNF22, ZNF664
Column: Supplementary_Data2.pdf-158-ARHGAP6

Genes (58): ADI1, ARHGEF12, ARHGEF35, ATG5, ATP13A3, CCND1, CD320, CD63, CD93, CMTM3, CPE, CYRIA, DDX1, EIF4EBP2, ETFDH, FLRT3, GNG2, GOLT1A, GRHPR, GSTZ1, HNF1B, IGSF10, IGSF8, IL27RA, IL32, INAFM2, ITPK1, JAK2, JMJD1C, KCNJ2, KDELR3, MAFB, MBD3, NFE2L2, PDCD4, PDE6B, PDE7A, PKNOX2, PLA2G12A, PNPO, PRAF2, PSMB1, PTPN13, RAP2C, RFWD3, RNF2, SDF2, SEPTIN10, SERPINB1, SLC15A3, TFPI, TMEM68, TNFAIP1, TNS3, TOMM7, USP1, WASHC2A, ZNF580
Column: Supplementary_Data2.pdf-159-WASF2

Genes (60): AADAC, ACAP2, AGTR2, AIDA, AP1G1, ARMCX5, ASNSD1, ATP13A4, C1S, CAMK2N1, CAND1, CCL4, CDC42EP2, CMBL, CYP20A1, DICER1, DMKN, DVL2, EAPP, EIF4A2, ELAPOR2, FIS1, HAND1, IL10RA, INTS12, IQGAP1, IQSEC1, ITGBL1, LRBA, MARF1, METAP1, MGA, MIER1, MLYCD, MME, P3H2, PCBP4, PLOD1, PSMD9, PTPRD, RACK1, RNF14, RNGTT, SEC61A1, SH3RF1, SLC25A32, SPAG9, SRA1, SRGAP2, STN1, SUMO1, TBX5, TET2, TMED4, TOB1, TRAK2, TXN, UBAP2L, ZC3H7B, ZNF385B
Column: Supplementary_Data2.pdf-160-SCAF8

Genes (58): AKIRIN2, ALPL, ANKMY2, ARID4A, ARSB, CD53, CD69, CLASP1, CNIH4, COQ8A, CYP4X1, DCUN1D4, EDC4, EXT1, FUCA2, GPD1, GPN1, GPR39, GRSF1, GSK3A, HBS1L, HEXIM1, HLA-DPA1, HLA-DPB1, KIF1C, KLK11, LARP1B, LPXN, LRRC8A, MALSU1, MECP2, MLLT1, MXI1, NRN1, NSD3, ORAI3, PIGG, PLA1A, PMVK, RAP1GAP, RNF167, SAMHD1, SEPHS1, SLC50A1, SMAD6, SMDT1, SPN, ST6GALNAC6, TCAF1, TCEAL1, TIMM17A, TMEM106B, TMEM115, TWSG1, TZMP1, UBE2W, YIPF5, ZNF493
Column: Supplementary_Data2.pdf-161-MOB1A

Genes (59): ANKRD17, AP2B1, ARFGEF1, ARID5B, ATAD1, ATP6V1A, BCAT2, BMPR2, CDC42EP4, CLCN3, COL4A4, COPS2, CYFIP2, DDX59, EEF1B2, FBXO25, FRAS1, FTSJ1, H3C10, IARS2, KAZN, KCTD15, KLRG2, LNPEP, MAPK8, NCSTN, NFIX, PAG1, PCDHGC3, PDCD6IP, PEX13, PPP2R3A, PRKACA, PTPN1, PUM2, PYCR1, RALA, RETREG2, RNF103, SCGB1A1, SIRT1, SLC44A5, SMAD5, SMARCA5, SNX14, TMBIM1, TOM1L1, TRIR, TTC28, UBQLN1, UFSP2, UQCRB, UROD, USP11, UTRN, VPS25, YKT6, YME1L1, ZDHHC16
Column: Supplementary_Data2.pdf-162-GPBP1L1

Genes (59): ACADSB, AIFM1, AKNA, APOBEC3C, ARL17A, ARPC1A, ATF7IP, BCAM, BTN3A1, C7, CHM, COQ2, DAG1, EBP, EIF4A3, EIF4E3, EIF4G2, FCER1G, FNIP1, FRMD4B, GPN3, HFE, HNRNPD, IRAK2, KBTBD2, MALL, MANBA, MGLL, MID2, MSL1, MT1E, NDUFA8, NUP58, PCDHGB5, PDCD7, PGM3, PIAS1, PIK3R1, PNKD, PPP3CA, PRPS2, PRRG1, PSIP1, RASSF2, RYR1, SIX3, SLC27A3, SLC36A4, SLC41A1, SMG5, SOAT1, STAT1, TM4SF1, TSPYL1, UBE2J2, UROS, VBP1, YLPM1, ZSWIM7
Column: Supplementary_Data2.pdf-163-CCL2

Genes (59): ABI1, AGAP9, AMFR, ARSL, ASAH1, CAB39, CAPRIN1, CD300LG, CIZ1, CNPPD1, COG8, COX4I1, DRAM2, EEF1D, EIF3I, ELOVL7, EPC1, FBXL3, FBXL5, FXYD6, FYCO1, GRIA1, GTF2E2, HDDC2, HSPA12B, IDE, INPP5A, LAMC3, MIB1, MLLT10, MPDU1, MPDZ, MSL3, NNT, NUB1, PDZD2, PEX19, POP7, RP9, SACM1L, SBF2, SEC22C, SLC30A6, SMC3, SOX17, SPCS3, SRSF9, STOM, SVIP, TK2, TMEM91, TNFRSF14, TOB2, TP53BP2, TTC17, TUBE1, WDR19, ZMAT1, ZNF146
Column: Supplementary_Data2.pdf-164-MOB1B

Genes (57): ABCC12, AIF1, APH1A, APOD, ARNT2, CCSER1, CCT7, CD3E, CHTF8, CISD2, CMKLR1, COPS4, CYB5D2, DAPK1, DCAF11, DRC8, EIF2AK1, ESYT3, FGD1, HCCS, HDAC2, IGF1R, IL17RC, ITPKB, KANSL1, LAMB2, LMBRD2, M6PR, MEA1, MFSD1, MORF4L1, MTAP, N4BP2, NDFIP1, NELL2, NONO, NRDC, OAZ1, PCDHGB3, PURA, REEP3, SELENOS, SFXN1, SIRT2, SLC47A1, SNX4, SPIN2B, TADA3, TM4SF18, TMEM64, UQCRQ, USP13, VAMP4, WDR26, ZDHHC15, ZFAND1, ZNF41
Column: Supplementary_Data2.pdf-165-LRRC41

Genes (55): ADCY4, AGO4, ANKDD1B, ARHGAP31, ARHGEF9, BCL3, CASS4, CDC50B, CLDND1, COPS6, CYB5R3, DGUOK, DKC1, DLG1, DNASE1L1, DUSP4, ESYT1, FABP5, GRB14, INPP5K, LGALS1, LGALS3, LGMN, LTA4H, LYST, MAP4K4, MCFD2, MS4A6A, NINJ1, NUCKS1, NUDCD2, NUP205, PCGF5, PCYOX1, PDIA5, PHIP, RARS2, RBX1, RFC1, RILP, RPA1, RRAGB, SLC43A3, SLC44A1, SRRM1, STK11, SUN2, TAF1B, TMEM131, TMX4, UBA2, USP42, YBX1, ZNF503, ZNF562
Column: Supplementary_Data2.pdf-166-DNAJB14

Genes (59): ABCA8, ACADVL, ADIPOR2, AIG1, APOOL, ATP11B, ATP5PB, ATP6V1E1, AZI2, BCAR3, BCAS3, CDV3, CNN3, CPM, CRIM1, DACH1, EIF5, FRYL, GEMIN4, GET3, GLIPR1, GMFG, GPHN, GUCY1B1, HDAC5, HEYL, IRX6, LTC4S, MDN1, MOSPD2, MTO1, MZT1, NAAA, NANS, NQO1, OTUD4, PARP6, PCDHGA5, PCSK5, PHF1, PIGV, PIP4K2B, PWP1, RELL1, RNF180, S100A8, SNX17, SRP72, ST6GALNAC2, STARD7, SVBP, TAF6L, TMEM125, TMEM208, TSG101, UNC50, ZBTB44, ZDHHC3, ZNF609
Column: Supplementary_Data2.pdf-167-GET1

Genes (59): ANTXR2, ARHGAP28, ARID1B, ARMC1, BLOC1S2, BNIP3L, CCM2L, COA3, CWC27, EPOR, FAM13A, FAM185A, GGPS1, GIMAP5, GNS, GOSR1, GZMB, HS6ST1, IL2RG, JAGN1, KLHDC8B, MBNL3, METTL16, MFNG, MINDY4, MR1, MTMR12, NAGS, NID1, NOTO, NPR2, NUDT21, PCDH1, PDGFRA, PEAR1, PHF12, POLR2K, PTPN21, RAB12, RFT1, RHBDD2, RPF2, SATB1, SCP2, SEC31B, SET, SIKE1, SLAIN2, SOD1, SSBP4, SYNM, TBC1D5, TGFBR3, TMEM11, TMEM41A, TUSC3, TXNL1, UPK3B, ZFYVE21
Column: Supplementary_Data2.pdf-168-NFYC

Genes (59): ABCE1, ACO1, ADAMTSL2, ADARB1, AGPAT2, AKR1C1, ARL13B, ATP5PF, C1GALT1C1, CBFA2T3, CDC23, CEBPZOS, CIMAP1B, CSNK2A2, CUTA, CYB5B, ELK4, ELP2, FEM1C, GINM1, GRAP2, GUCY1A1, HERC4, HUWE1, KCTD19, KDM6B, LDB2, LONRF3, LTBP1, LTBP4, MAN2B2, MEIS1, MPPE1, MTNR1A, NSD2, OSTF1, PLOD3, PPM1A, PPP2R2A, PRKCZ, RBM23, S100B, SERBP1, SERPINB6, SLC31A2, SPRED1, TFB1M, TMEM237, TNFSF13, TPPP, TSPAN11, TSPYL2, UPF1, VPS37A, XAF1, XRCC6, ZFYVE9, ZNF280D, ZNRF1
Column: Supplementary_Data2.pdf-169-SMC5

Genes (59): AFG3L2, AGTRAP, APRT, ATP5F1D, ATRX, CA11, CCDC102B, CCR1, CHRNB1, CLPX, CNOT11, COMMD6, COPS5, CYBA, DCK, DHRS7, ELMO1, ERF, GALM, GNA13, GPR108, HDGFL3, INTS3, INTS6L, ITGAL, LYSMD2, MAL, MATN2, MEX3C, MIMS2, NIPA2, NKIRAS1, NOTCH4, NT5DC1, NUP155, PELO, PLEKHB1, PLEKHM3, PLS3, POLR2I, PTPRM, RAB40C, RTL8B, SAMD5, SH2D4A, SHC2, SLC16A10, SLC30A5, SLC66A3, TBL1X, TMEM216, TRAPPC3, TSPAN14, TWF2, UQCR11, UTP14A, WFS1, ZBED8L, ZNF483
Column: Supplementary_Data2.pdf-170-RAB3GAP1

Genes (59): ADSS2, APEX1, ATF2, BLMH, BMPR1A, BTN3A3, CALD1, CCT5, CDC37L1, CMPK2, CPB2, CTF1, CYP2U1, DCAF1, DDX39B, DIS3L2, DPY30, EIF2AK2, ELF4, ERCC1, FAM20B, FGR, GNL3L, HGF, ITGA3, KCTD12, LDB1, MAP1LC3A, MAP2K3, MCMBP, MED8, MFSD2A, NRAS, NT5C3B, NTNG1, PAM, PARVA, PCDHGA12, PCK2, PCNX4, PDHA1, PLXNA2, POLR3GL, PPARG, PRIMPOL, RABEP1, ROCK1, SERPINE1, SETD7, SLC20A2, SOX13, SPPL3, SSTR1, STK16, TBC1D9, TEX2, TMEM63C, ZSWIM8, ZXDB
Column: Supplementary_Data2.pdf-171-ATP5ME

Genes (58): ABHD12, ABHD2, ACBD5, ADAR, ADK, AKIRIN1, AP2A1, BOLA3, C1RL, CAST, CEP104, CFAP20, CHD1, CLCC1, CNEP1R1, COA1, CRELD1, DESI1, DSEL, GABARAPL1, HDAC3, HMGN5, ILDR1, ING3, ITIH5, MAP3K5, MED28, MMRN2, NAPA, NEIL2, OTUD7B, P4HA1, PARD6B, PJA1, PPP6C, RERG, RHOBTB1, SESN3, SHISA5, SLC16A4, SLC31A1, SLC61A1, SLC7A2, SNU13, SPTAN1, SRSF8, STX17, TBC1D4, TENT4B, TFG, TIFA, TINF2, UPRT, VAMP2, VCPIP1, ZAP70, ZFAND5, ZNF10
Column: Supplementary_Data2.pdf-172-ATXN2L

Genes (60): ADCK2, ADRB1, ATG12, ATPAF1, BZW2, CCDC59, CCDC69, CCND2, CD74, CDIPT, CINP, CLIP4, CNRIP1, CNST, COL4A2, CSNK1G3, DCAF16, DCPH1, DTWD1, FAAP20, FBXL14, FCHSD2, FKBP11, FLT4, FOXF2, GPX7, HBP1, IBTK, IFNAR1, KCMF1, KLC1, MSRA, NDUFB10, NDUFS4, NFYA, NHLRC2, PCMTD1, PLK3, POLE4, PPIC, PPP1R3B, PREX1, PTER, RBFOX2, RBM8A, RCAN1, SETD3, SMIM26, STAT5A, TANK, TBL1XR1, TLCD3A, TMED1, TMEM109, TMEM263, TTC39C, TTLL4, USP12, VPS4B, XRCC5
Column: Supplementary_Data2.pdf-173-UST

Genes (59): ABCC6, ARMCX3, ATG9A, BTD, CASP9, CFAP97, CLTC, CMC1, DAP, DERL1, F13A1, F8, FAM114A2, FAM120A, FOXI3, GPM6A, GUCY1A2, HGD, HPN, IDH2, IDH3B, IGFALS, ISG20, JADE2, LMBR1L, LMTK2, LYSMD3, MACROH2A1, MSANTD3, MTREX, NLRC3, NSA2, NSMCE1, NUDT9, PHYH, PPCS, PRR13, PSMB5, PTGDS, PXMP4, RNF130, RNF146, RRAS2, SELENOM, SEPTIN4, SERTAD1, SP4, SRP54, STK4, SUCLG1, THRA, TIMMDC1, TRMT11, UAP1, UBA5, WDR59, ZCCHC10, ZNF44, ZNF644
Column: Supplementary_Data2.pdf-174-ISCU

Genes (59): ABCC4, ACADS, ACP3, AMPH, ASB13, ATPAF2, BGLAP, BUB3, C1GALT1, CDC73, CHST2, COX7A2, CPT2, CTXND1, CXXC1, DENND1B, DENND4A, DGKD, DNAJB4, DYNC1H1, EIF5B, FAM168A, FHOD1, GAS6, GBA1, GPBP1, HACD3, IL11RA, JAK1, KIFAP3, KPNA3, LEPR, LONRF1, LONRF2, LYSMD4, PEMT, PIK3R4, PNPLA4, PRUNE1, RCHY1, RNF4, RUBCN, SETX, SMIM1, STARD10, TBC1D12, TCF7L1, TFEB, TMED5, TRIP11, TSN, TSNAX, TSPAN15, VPS26C, YIPF2, ZC3H14, ZKSCAN8, ZNF362, ZNF445
Column: Supplementary_Data2.pdf-175-KANK1

Genes (60): AKTIP, ALG13, ARHGAP10, BCLAF3, CBL, CCDC183, CD3D, CD99, CGRRF1, CHIC2, CMPK1, CNNM3, CTBS, DIMT1, EIF3J, EPN2, FAIM, FBP1, GRB10, HCK, INPP1, IRF6, KIAA1143, KLHL9, KXD1, LMAN1, LOC102724197, LPCAT3, LRRC58, LYZ, MGST2, MIF, MPLKIP, NPRL3, PATL1, PDCD6, PDK3, POLB, PPP1R7, PSMD5, RB1CC1, RNF38, RTL8C, SEC31A, SLC25A43, SMS, SSBP2, TADA2B, TERF2, TMEM165, TRAF1, UACA, UBE2E2, UFL1, WDR47, WDTC1, ZBED11, ZFHX3, ZMAT2, ZNF672
Column: Supplementary_Data2.pdf-176-SLC24A3

Genes (60): AAK1, ACTR1A, ANKRD13A, AP1M2, ARID1A, ARX, ATXN1L, CACUL1, CAPN13, CCDC14, CEBPD, CUL1, DENND5A, DISP1, DUSP22, EDNRA, F11R, FAM174A, GATAD2B, GDE1, GPM6B, HERPUD2, ILKAP, KATNA1, KLC2, KRABD4, LSM4, METTL26, MINK1, NBEA, NCOA1, OCIAD2, P4HTM, PALM, PANK3, PDZD11, PLA2G10, PRICKLE2, PSMB9, PTGER2, RAI2, RER1, RXRB, SAMD9L, SETD1B, SHF, SNTB2, TAMALIN, TEX264, TFAP2B, TOX2, TSLIG3B, USP18, WAC, WASF3, YTHDF2, ZFR, ZNF219, ZNF410, ZNF431
Column: Supplementary_Data2.pdf-177-PDE1C

Genes (58): ACADL, ADGRF5, AKAP9, APBB1, AQR, B3GALNT2, BBX, CHMP2A, COX14, DAB2, DCTN4, DPM2, EEFSEC, EIF2B1, ENTPD4, ERCC6L2, EXOSC1, FAM174C, GNB4, HDGFL2, HS1BP3, IFITM3, IL2RB, ITFG1, KEAP1, LMO2, LMO3, LYRM2, MTURN, MX1, NRP1, NUP88, OPTN, OSGEP, PABIR2, PCDHGA9, PCMT1, PIH1D1, PNPLA8, PRKCD, PSMA3, PSMB7, RAB28, RAB5C, SDAD1, SLC71A1, SMAP1, SMARCAD1, SMPDL3B, SMU1, TAP2, TCF4, THAP4, TOMM70, TPCN1, TSPAN12, XRN1, YRDC
Column: Supplementary_Data2.pdf-178-KLRC3

Paper: PMC12486367 (part 3 of 9)
